Gene lists read by software from the paper's tables and supplementary files (Rummagene). Names were converted to human gene symbols, whatever the organism studied; row order is not kept.

Genes (29): ACADS, ACOX1, ACOX2, ACOX3, ACSS2, BRD4, CDYL, ECHS1, EP300, GCDH, HDAC1, HDAC2, HDAC3, HDAC6, HDAC7, HDAC8, KAT2A, KAT2B, KAT5, KAT7, KAT8, MLLT3, SIRT1, SIRT2, SIRT3, SIRT6, SIRT7, TAF1, YEATS2
Column: 13072_2025_Article_577.nxml-Table_1-Enzymes

Paper: PMC11929287
